Paper: PMC10287762
Source: Rummagene, which extracts columns of genes from supplementary tables. Genes are given as human symbols even where the study used another organism, and not in the table's order.

Column: 42003_2023_5038_MOESM9_ESM.xlsx-Data_6a-Supplementary_Data_6a_List_of_the_PRMT5_substrates_identified_by_Musiani_D_et_al
Caption: nuclear extracts, respectively, which may be integral components of PfPRMT5 complexes and substrates (Fig. **6**)  Supplementary Data 6
Genes (63): AKAP8, ANKRD17, ATP5F1A, BTF3, CDC42BPB, CGN, CNOT11, CPS1, CUL1, DCAF6, DCXR, DDX17, DHX33, DHX9, DIAPH1, DPYSL2, DSP, DYNC1LI2, FAM120A, FBXL18, FUBP1, GIGYF2, HNRNPA1, HNRNPA2B1, HNRNPA3, HNRNPAB, HNRNPDL, HNRNPH1, HNRNPH2, HNRNPH3, KHSRP, KIF1C, LARP4, LARP4B, MAGED2, MIA2, PAIP1, PKP3, PLCL2, PNN, PPP1R13L, PROSER2, PSPC1, RBM27, RBM3, RBM47, RBMX, RPS10, SAFB, SERBP1, SFPQ, SNRPB, SNX3, SRRT, SRXN1, STRBP, SUPT5H, SVIL, TRIP6, VIRMA, WDR33, WIPF2, ZNF326

Column: 42003_2023_5038_MOESM9_ESM.xlsx-Data_6b-Supplementary_Data_6b_List_of_the_PRMT5_substrates_identified_by_Radzisheuskaya_A_et_al
Caption: nuclear extracts, respectively, which may be integral components of PfPRMT5 complexes and substrates (Fig. **6**)  Supplementary Data 6
Genes (61): ALYREF, ATXN2, AVEN, BTF3, CCDC6, CCT4, CCT7, CNBP, COIL, CPSF6, CRIP1, DDX3X, DNAJC13, DYNC1LI2, EIF4G1, FAM120A, FLNB, FMR1, FUBP1, G3BP1, G3BP2, GIGYF2, HNRNPA1, HNRNPH3, HNRNPUL1, ILF3, IRS2, KHSRP, LARP4B, MIA2, NDUFS2, PABPC4, PABPN1, PAIP1, PNN, PSPC1, RBM27, RBM3, RNASET2, RPS10, RTCA, SART3, SEC24C, SERBP1, SFPQ, SNRPB, SNX3, SRSF1, SRXN1, STRBP, SUPT5H, TAF15, TRIP6, TUBB6, VIM, VPS13C, WAS, WDR33, WIPF1, ZGPAT, ZNF326

Column: 42003_2023_5038_MOESM9_ESM.xlsx-Data_6c-Supplementary_Data_6c_Functional_categories_of_known_PRMT5_substrates_from_published_data
Caption: nuclear extracts, respectively, which may be integral components of PfPRMT5 complexes and substrates (Fig. **6**)  Supplementary Data 6
Genes (118): AKAP8, ALYREF, ANKRD17, AR, ATP5F1A, ATXN2, AVEN, BCL6, BTF3, CCDC6, CCT4, CCT7, CDC42BPB, CGN, CNBP, CNOT11, COIL, CPS1, CRIP1, CUL1, DCAF6, DCXR, DDX17, DDX3X, DHX33, DHX9, DIAPH1, DNAJC13, DPYSL2, DSP, DYNC1LI2, E2F1, EGFR, EIF4G1, FAM120A, FBXL18, FEN1, FGF2, FLNB, FMR1, FUBP1, G3BP1, G3BP2, GIGYF2, GLI1, HNRNPA1, HNRNPA2B1, HNRNPA3, HNRNPAB, HNRNPDL, HNRNPH1, HNRNPH2, HNRNPH3, HNRNPUL1, HOXA9, ILF3, IRS2, KHSRP, KIF1C, KLF4, LARP4, LARP4B, LSM4, MAGED2, MBD2, MBP, MIA2, MYCN, NDUFS2, NUCLEOLIN, PABPC4, PABPN1, PAIP1, PDCD4, PKP3, PLCL2, PNN, POLR2A, PPP1R13L, PROSER2, PSPC1, RBM27, RBM3, RBM47, RBMX, RNASET2, RPS10, RTCA, RUVBL1, SAFB, SART3, SEC24C, SERBP1, SFPQ, SNRPB, SNRPD1, SNRPD3, SNX3, SREBF1, SRRT, SRSF1, SRXN1, STRBP, SUPT5H, SVIL, TAF15, TP53, TRIP6, TUBB6, VIM, VIRMA, VPS13C, WAS, WDR33, WIPF1, WIPF2, ZGPAT, ZNF326

Column: 42003_2023_5038_MOESM7_ESM.xlsx-Shared_proteins-Unnamed_2
Caption: >95% and false discovery rate [FDR] of <1%65. From two biological replicates, we identified **4**  Supplementary Data 4
Genes (51): CHD1, CNOT1, CNOT9, CUL1, DHX15, EFTUD2, EIF3I, EIF4G1, ELP3, GCH1, GTPBP4, KAT2A, LSM1, LSM4, MCM2, MCM4, MCM7, MED17, MED4, MED7, NPLOC4, NSF, NUDC, PAIP1, PANK1, PIKFYVE, POLR1C, POLR2A, POLR2B, PRMT5, PRPF19, PRPF4, PRPF8, PTGES3, RAD51, RBM25, SASS6, SEC13, SEC24B, SF3B3, SMC1A, SMC3, SNRNP200, SNU13, SRPK1, SRPK2, TRA2B, TSR1, U2AF2, UBE4B, VPS26A

Column: 42003_2023_5038_MOESM7_ESM.xlsx-Functional_categories_cytosol-Unnamed_2
Caption: >95% and false discovery rate [FDR] of <1%65. From two biological replicates, we identified **4**  Supplementary Data 4
Genes (139): AHSA1, AQR, ATG7, ATXN3, BOP1, CARM1, CELF1, CELF2, CHD1, CIAO1, CLP1, CNOT1, CNOT4, CNOT9, COG2, COG3, COG4, COG6, CPO, CPSF3, CS, CTDSP1, CUL1, DBR1, DCP2, DDI1, DDX42, DDX5, DHX15, DHX57, EFTUD2, EIF3B, EIF3I, EIF4G1, ELP3, EXOSC9, FEN1, FLVCR2, GBP2, GCH1, GLS, GTF2H4, GTPBP4, HDAC1, KAT2A, LCMT2, LSM1, LSM2, LSM3, LSM4, MCM2, MCM3, MCM4, MCM6, MCM7, MCMBP, MED17, MED18, MED4, MED7, MRE11, NCBP2, NMD3, NOP58, NPLOC4, NR2E3, NSF, NUDC, NUDT21, NUF2, PABPC3, PAIP1, PANK1, PDXK, PEPC, PES1, PIKFYVE, PNO1, POLR1C, POLR2A, POLR2B, POLR2C, POLR2H, POLR2I, POLR3B, POP1, POP4, PRMT5, PRPF19, PRPF4, PRPF8, PTBP1, PTGES3, RAD51, RBM25, RIOK1, RPA1, RPA2, RPL37, RPLP1, SASS6, SEC13, SEC24B, SETD7, SF3B1, SF3B3, SMC1A, SMC3, SNRNP200, SNRNP40, SNRPD2, SNRPD3, SNU13, SRCAP, SRP19, SRP54, SRP68, SRP72, SRPK1, SRPK2, SUPT6H, TAF7, TBL3, TRA2B, TRAPPC8, TRMT61A, TSR1, U2AF2, U2SURP, UBE4B, UFD1, UMPS, UPF1, UTP4, VCP, VPS26A, WDR12, WDR3, WDR36
